Paper: PMC8263476
Gene lists read by software from the paper's tables and supplementary files (Rummagene). Names were converted to human gene symbols, whatever the organism studied; row order is not kept.

Column: v1.xml-Table_1-Gene
Genes (7): APC, DICER1, RB1, RET, SMARCB1, TP53, WT1

Column: v1.xml-Table_2-Gene_s_b
Genes (10): ALK, APC, DICER1, PHOX2B, PTCH1, RB1, SMARCB1, SUFU, TP53, WT1
